Paper: PMC12581394
Source: Rummagene, which extracts columns of genes from supplementary tables. Genes are given as human symbols even where the study used another organism, and not in the table's order.

Column: oncotarget-16-28761-s001.pdf-6-ABL1
Genes (7): AKT1, AKT3, AIP, AKT2, ALK, ACVR1, AMER1

Column: oncotarget-16-28761-s001.pdf-6-BRCA1
Genes (7): CARD11, CBFB, CALR, BTK, CCND1, BRIP1, BRCA2

Column: oncotarget-16-28761-s001.pdf-6-CYLD
Genes (7): EP300, ERBB2, DICER1, EGFR, DNMT3A, DDR2, EPHA2

Column: oncotarget-16-28761-s001.pdf-6-FGFR1
Genes (7): FLCN, FGFR3, FLT1, FGFR4, FGFR2, FLT3, FH

Column: oncotarget-16-28761-s001.pdf-6-JAK2
Genes (7): KDM6A, KLF4, JAK3, KIT, KEAP1, KDM5C, KDR

Column: oncotarget-16-28761-s001.pdf-6-MPL
Genes (7): MRE11, MSH3, MYC, MTOR, MSH6, MSH2, MUTYH

Column: oncotarget-16-28761-s001.pdf-6-PDGFRA
Genes (7): PIM1, PDGFRB, PIK3CB, PIK3R1, PMS2, PIK3CA, PIK3R2

Column: oncotarget-16-28761-s001.pdf-6-RAF1
Genes (7): RB1, RHOA, RUNX1, RNF43, RET, RASA1, ROS1

Column: oncotarget-16-28761-s001.pdf-6-STAG2
Genes (7): STK11, TMEM127, SUFU, TERT, STAT3, TCF7L2, TET2

Column: oncotarget-16-28761-s001.pdf-8-ERBB3
Genes (17): FANCA, EZH2, FANCG, FANCL, FANCF, FANCE, FANCM, FANCC, ERCC2, ESR1, FANCD2, FANCB, FAS, FAT1, FANCI, ERBB4, FBXW7

Column: oncotarget-16-28761-s001.pdf-8-FOXA1
Genes (17): GATA3, HOXB13, IRF4, IDH1, H3-3A, HRAS, GNAS, GNAQ, H3C2, HNF1A, H3-3B, IDH2, FUBP1, GNA13, FOXL2, GNA11, JAK1

Column: oncotarget-16-28761-s001.pdf-8-KMT2A
Genes (17): MAPK1, MAP2K2, KMT2D, MAP3K1, MEF2B, MAP2K1, MITF, KRAS, MET, KMT2C, MLH1, MED12, LZTR1, MLH3, MAP2K4, MAX, MEN1

Column: oncotarget-16-28761-s001.pdf-8-MYCN
Genes (17): NPM1, NSD2, MYD88, NTRK1, NOTCH1, NSD1, NFE2L2, NTRK2, NF2, NF1, NTHL1, PBRM1, NTRK3, PALB2, NBN, NRAS, NFKBIA

Column: oncotarget-16-28761-s001.pdf-8-POLD1
Genes (17): RAD51B, RAC1, PPP2R2A, PPP2R1A, RAD51D, PTPN11, PTEN, PRKDC, POLE, PRKACA, RAD50, PRKAR1A, PRDM1, RAD54L, RAD51C, POT1, PTCH1

Column: oncotarget-16-28761-s001.pdf-8-SDHA
Genes (17): SOCS1, SDHC, SMAD2, SPEN, SPOP, SMARCE1, SDHD, SETD2, SDHAF2, SMARCB1, SMARCA4, SF3B1, SDHB, SRC, SOS1, SMAD4, SMO

Column: oncotarget-16-28761-s001.pdf-8-TNFAIP3
Genes (11): VHL, XRCC1, TP53, XPO1, TNFRSF14, TSC2, U2AF1, WRN, WT1, TRAF7, TSC1
